Gene lists read by software from the paper's tables and supplementary files (Rummagene). Names were converted to human gene symbols, whatever the organism studied; row order is not kept.

Genes (8): CDK9, CSNK1G2, CSNK2A2, DYRK2, GSK3B, PIM1, PIM2, PIM3
Column: NIHMS831962-supplement-1.docx-0-Kinase
Caption: further verified by performing a similar analysis of PIM2 expression on another dataset GSE3975432 (**sFig. 1**)

Genes (31): ARL14, BCL2L11, CDKN2D, CSKMT, DHX58, EGR1, FOS, H2AC19, H3C10, H4C1, H4C2, HCRT, HEXIM1, ID2, IER3, IER5L, IFITM1, KMT5B, NANOS3, NECTIN1, NMU, NPFFR2, PEG10, PNMA1, RGPD5, RHBDL1, S100A4, SAT1, STMN3, TSC22D3, ZNF292
Column: NIHMS831962-supplement-1.docx-1-Upregulated
Caption: further verified by performing a similar analysis of PIM2 expression on another dataset GSE3975432 (**sFig. 1**)

Genes (46): ADGRV1, CAV2, CCND1, CEP43, CHAC2, DDR2, DLG3, DRD4, E2F8, ELP4, FADS1, HAUS5, KANK2, KHDC1, LILRB4, LRRC20, MPI, NDUFAF3, NEMP2, NT5E, PAOX, PCYOX1L, PLAC8L1, PPID, PRSS16, RAB36, REEP1, RETREG1, RNF144A, SACK1H, SEMA3A, SFXN2, SH2D3A, SLC35G1, SLC38A12, SNTB1, STXBP5, SYMPK, THADA, THEM4, TLCD3A, TMEM141, TTC21A, UBR1, UCP2, XYLB
Column: NIHMS831962-supplement-1.docx-1-Downregulated
Caption: further verified by performing a similar analysis of PIM2 expression on another dataset GSE3975432 (**sFig. 1**)

Paper: PMC5537056
